Paper: PMC6469946
Gene lists read by software from the paper's tables and supplementary files (Rummagene). Names were converted to human gene symbols, whatever the organism studied; row order is not kept.

Column: aav1472_Data_file_S3.xlsx-PPARG_targets_UP_RNA-Seq_Young-Supplemental_Table_3_PPARG_targets_up_regulated_in_dKO_vs_CONTROL_RNA-Seq_Young_FDR_0_1_n_376
Caption: Data file S3
Genes (349): KLHL25, EGLN3, GDF5, STARD7, PPM1A, SMIM20, USP10, MRFAP1, CANX, DGAT2, IVD, CMBL, ELOF1, QDPR, PMVK, DTX4, HLX, MRM1, NAPA, BICD2, TMEM14C, RPS17, RAD23B, TRIM24, UQCRH, FUBP1, XRCC3, SQLE, UBE2D3, NNMT, DIPK1B, ATP5F1D, DNAJB6, PECR, IGFBP4, MTCH2, ADIG, SMDT1, SH3GLB2, SPAG7, CDKN1A, TMEM160, RAP1GAP2, STRN3, BOLA1, MAL, NAP1L4, PPP1R3C, HSD17B10, ACOX1, S100A8, RPS15, SRXN1, SLC25A3, ATF5, PSMC6, ASNS, SDHB, CCT5, PPP2R2A, EEF1D, HSP90AA1, COMMD3, TMEM97, ROMO1, ECHDC1, JMJD6, DCAF10, AGT, SMIM7, MRPL54, POLE4, PINK1, TRIAP1, RPL28, CHST1, ACOT13, H4C8, ULK1, SERBP1, GABRA3, ASPH, EGLN2, SORD, TLE5, NNAT, ACADM, TBCA, PARD3, KCMF1, MYRIP, NDUFV3, TNKS2, TXN2, ACAT2, PCYT2, RETN, NOVA1, PSMC5, PRR5, LONP1, NUPR1, HIGD2A, SPR, SSBP1, GFPT2, ADIPOQ, LTBR, HDLBP, DPEP1, RHOQ, ECI2, LDHB, HSP90AB1, PRDX1, S100A10, RPL12, SMAD4, NENF, XDH, MAP1LC3A, RNF10, YBX3, RPL39L, CHCHD10, NDUFAB1, CYP51A1, HSPA4, ACSM3, ENPP2, NPR3, TMIGD1, WDFY1, COX7A2L, TIMM8B, HEMK2, ATF4, MRPL55, SWI5, SCD, GSTA3, RRAS2, INTS7, MMAB, LDLRAP1, RBP4, ELOVL5, DOHH, NDUFA7, ELOVL3, ACADS, TMEM64, ACADL, YWHAB, CAT, HSPD1, AP2A2, PHPT1, PSMD7, MMP3, COX6A1, MLYCD, SYT12, COX7A2, SCP2, HINT1, COX8A, RAB4A, ECHDC2, MRPL12, ACSL3, PPP1R1A, COX14, PSMC1, MPDU1, RNF14, CAMSAP2, MTMR14, PRELID1, EIF2S2, RCL1, AGPAT2, RPLP0, ORM1, GLRX3, RTN3, MME, PLA2G12A, CSAD, NOP56, GLO1, SYPL1, ACBD4, NCOR2, ANXA5, SFXN1, FGF1, ECH1, FOXO4, GSTZ1, SUB1, TMEM135, EIF4E3, MLXIPL, C3, BCKDHB, ADORA1, COX6C, ATP5MK, UQCR11, MKKS, HSPB8, NDUFA3, SNRPD3, DBI, PTGES3, PENK, MVD, HSPB6, LAPTM4B, UQCRQ, SKP1, SUMO3, COMTD1, MC2R, PRKACA, CYB5B, MDH2, PSMB1, GOT2, MPP7, CDC34, GLB1L2, DHCR24, DDT, SVIL, GNPAT, ZRANB2, RPS14, TESC, MTCH1, ALDH2, DGCR6, POLA1, SOD1, WIPI2, FAM120A, THRSP, PRDX6, PGLS, KRT79, NUFIP2, NPM1, BRK1, YBX1, STIP1, EPN2, PMM1, SMG7, PSMB3, USP47, EEF2, GPC1, NCDN, KCTD2, P2RY1, CIDEA, RCAN1, MRPL30, VNN1, MIDN, FXYD1, PPP4R2, MAP1LC3B, TMEM143, ANP32B, NMT1, UBE2K, PSMA4, NDUFA13, INMT, ETFB, GPX3, NPC2, RXRA, NFIL3, SLC25A39, CDO1, RPS19, HSPE1, CHP1, PSMA3, CISD1, RPL7, GDE1, GTPBP1, WIPF3, BSG, KAZALD1, EDF1, NDUFAF4, NDUFA5, TSPO, PTP4A2, NUDT3, STK38, CYP2E1, STMN4, UQCR10, ISCA1, NXN, SLC25A19, GHITM, ARGLU1, PPID, TMEM53, MRPS6, P2RX5, CNNM2, KCNK2, PGRMC2, ALAD, HIVEP1, NDUFB9, CARHSP1, IRF4, PSMA7, RPS8, PSMD3, DNAJA1, LUC7L3, SLC36A2, TECR, GYG1, REEP5, ATP5MF, CLPTM1, GPBP1, SNTA1, PAM16, STUB1, NDRG2, TBC1D16, MRPL36, INPP5A, FTH1, CHCHD4, CHCHD2, ENY2

Column: aav1472_Data_file_S3.xlsx-PPARG_targets_UP_RNA-Seq_Diet-Supplemental_Table_3_PPARG_targets_up_regulated_in_dKO_vs_CONTROL_RNA-Seq_Diet_FDR_0_1_n_290
Caption: Data file S3
Genes (277): ZKSCAN3, ATP1B3, GPX8, PDE8A, KLF13, NFKBIA, ACOX1, MYO5C, S100A10, PDE1A, MMUT, UNG, TMBIM1, POSTN, GLUD1, ADHFE1, OCIAD2, JAG1, PFKFB1, TAPT1, ENPP2, ATG16L1, KIF1B, PPARG, CDKN2C, CDKN1C, PDIA5, CST3, TNS2, IMPA1, ATAD1, PABPC4, SPACA1, HDLBP, MCCC1, SLC5A6, APC, TAF15, CFD, MIDN, BRD2, ADCY6, PODN, HIBADH, SLC12A2, LGR4, SRSF7, ARHGAP12, RRAS2, SLC19A2, SLC40A1, TSPAN12, WDFY1, CSTF2T, GOT2, NRP2, CNR1, YTHDC1, REV1, TNFRSF1B, GULP1, KLF9, DDIT4, CPA3, PDCD4, CHP1, SEPHS2, NR1D2, NFIB, PCBP2, HNRNPK, RBMS1, MYLIP, IRS1, DRAM2, OSBPL11, ETFA, HADHB, KDM6B, ATL2, TM7SF3, CAT, RPL7A, SLC25A19, SRRM1, PAPSS2, MYO1B, FUT8, ODF2L, LY6H, CDC42EP3, KLHL2, BNIP3, MC2R, GHR, KDM3A, KDM5B, SEC16B, IGFBP3, CTNNB1, RAB18, FMO1, IVD, FDX1, EWSR1, AQP1, GTF2I, TOMM34, PNP, ARID1A, PAICS, RAP1GAP2, IL17RA, RSRP1, GRAMD1B, LUC7L2, DOT1L, RGMA, FAH, BAHCC1, PRDX3, HEY2, CMBL, TSPAN7, MEX3B, NEGR1, TNFRSF21, NPC1, AKAP1, INMT, IRS2, CIB2, FZD8, ALDH6A1, ADH1A, PLAAT3, GLUL, CLIC4, FBXO21, ACADM, TNS1, RBP4, SLC25A33, SP3, DOCK9, CBLB, ACSM3, SLC15A2, OAT, FAM13A, PIM3, CS, CDO1, PLEKHA8, RBBP7, CPNE3, EEIG2, BCHE, VNN1, PICALM, DLST, ADIPOQ, GSTT2, DGAT2, MEF2D, ECHDC2, MAGED1, HSDL2, RALGDS, ACO1, LDHB, TM9SF2, MAOB, SLC27A2, FAM117A, PTMA, PDE3B, AKT1, NR4A3, MAFB, SH3GL3, CYP2E1, TOB1, SDC4, LZTS2, P2RY1, PFKFB3, HS2ST1, GDF5, CHRDL1, PABPC1, NAMPT, DDHD1, NGRN, PON1, NMB, OAF, RAP1A, MAPK8, BTG2, ART3, HIPK3, CBR1, ADORA1, SELENBP1, PPIF, PNRC1, FLNB, KCTD12, RHOB, AMN, CAND1, NET1, GGTA1, R3HDM1, PPP1R15B, PTGES3, MADD, KMT2E, HSD17B10, VAT1L, GPM6A, CYP27A1, ACAT1, OSBPL5, IRF4, CCNI, N4BP2L1, PPP1R10, ASH1L, DLK1, TOB2, ZFP36L2, RPL39L, YBX1, IVNS1ABP, CEPT1, PPARA, GPCPD1, SLC1A3, KLF15, SUCLA2, NR2F1, AGMO, PRKAR2B, AQP7, LPL, TBC1D16, NNMT, NRP1, ZBTB10, IL1RN, ESR1, TMCC3, MKNK2, SDCBP, CTSL, DGKD, HMGCS2, SRSF6, AMACR, MSN, SIRT4, NNAT, CHD1, GPX3, MTMR14, BTC, SUN2, ING3, HSPA9, ZBTB20, AR, CAV1, RFX7, HEG1, PER1
